Source: Rummagene, which extracts columns of genes from supplementary tables. Genes are given as human symbols even where the study used another organism, and not in the table's order.

Genes (23): CCL20, KRT79, CCL3, CCL2, CAMP, TNF, NLRP3, S100A7, S100A9, KRT17, CCL24, CCL19, TLR4, CLDN1, IL1A, LCN2, IL6, TLR3, LCE1F, TLR2, CCL23, FLG, S100A8
Column: fimmu-09-00424.nxml--AMPs
Caption: and adaptive immune molecules of SIS five groups of genes were formed: (1) AMPs, (**2**)  Expressions of innate immune molecules, as assessed by RNASeq and quantitative real-time PCR (qRT-PCR), including antimicrobial peptides (AMPs), chemokines, pro-inflammatory molecules and barrier genes in SGR and SGP skin samplespS100A7S100A8S100A9DEFB4B (hBD-2)LCN2CAMPChemokinesCCL2CCL3CCL19CCL20CCL23CCL24Pro-inflammatory moleculesTLR2TLR3TLR4NLRP3IL-1AIL-1BIL-6IL-8IL-33TNFABarrier genesLORFLGLCE1FCLDN1KRT17KRT79

Genes (705): TRIM33, CLCA4, SLCO2B1, NOP16, BRCC3, CRK, SNAP91, EXOC1, LAIR2, FOXF2, NUF2, PDCD6, CDKN2B, EML6, ACSS2, MYH15, FCGR3B, MAG, TSPAN7, TMEM181, ZNF717, PFN2, ANKS1A, FAM13A, MAFA, ACTA1, FAM217B, SMIM10L2A, SGO1, INSIG1, LZTS1, CCR8, CCNE2, MAGI1, ARNT2, ACTN2, METTL25, ALDH1L1, PRCP, SYNPR, GCNT1, DYNLT3, VN1R1, CLEC4M, PDCD4, HSBP1L1, ALOX15B, ABCB11, RNF212, EN2, AMPH, AP3S2, SLC25A3, SEMA5B, MOGAT1, HCRTR2, SEC14L4, PAX3, ADAMTS15, NUP210, CHPT1, UMODL1, CFAP20DC, DOCK5, ACY1, ABHD10, CDC6, PPM1L, SPINK1, CFAP61, ABCC1, NAGS, ZNF853, TF, PGK1, FOXP2, MYBPC2, GK3, GABRA4, CAPN13, KPNA5, ZNF69, CTPS1, PKLR, SNW1, SLC12A8, ZC3H7A, CRAT, FAM187A, HOXD10, PALMD, PRRG4, TTF1, CCL2, N4BP2L2, SEPTIN3, KIAA1328, LRRTM2, CENPH, CFHR3, TRIT1, DZIP3, FBXO33, FAM227B, PKDCC, SAA2, CAPZA3, CUL5, RABL3, CTHRC1, THAP12, DYNC1LI1, C1QBP, CNGA1, ATRX, TRIM17, CLEC10A, ACSL5, PBLD, ANO3, ATP1A4, WDR7, STRBP, APOC1, TNFRSF13C, MTRF1L, KLF15, DLG1, TAS1R3, NF1, MEOX1, SOAT1, ULK4, FAM110B, PDK4, FBXO11, SLC8A2, ELOVL3, GABRB3, ZNF773, NMNAT1, SMAP1, GLMN, MPP3, PNLDC1, BLOC1S5, NDUFA5, HACD4, DNASE1L3, GCNA, OMA1, METTL15, MTPAP, IVD, METAP2, GJA3, IFITM1, ABRAXAS2, CSDE1, ODC1, CNOT2, CHI3L2, UBE3A, NALCN, RUFY4, TTC17, SFTPB, MRAP2, SLC41A1, BMP3, NHSL2, ARTN, FASN, BAALC, PDHA2, SCN4B, HIVEP2, TMT1B, GLT1D1, GAL, FADS2, KIF5C, EDNRB, DYNC1I2, PIM2, CDCA2, CSF1, NEUROD2, RCL1, KBTBD6, PITX2, CD5, ZBED5, CD48, CBX3, PEX11A, EEIG2, CIDEA, VPS8, ICOS, UNC13A, CEP72, CDKL1, USP50, PADI4, ZFPM2, MAS1L, STON1, AMBP, IL10RA, RUMY2, NDUFAF7, CCDC43, SNCAIP, FCMR, CIMAP1C, HCN3, CCDC51, MGAM, MPV17, SUOX, SH2D4A, PCDHAC2, WFIKKN1, FAM181B, VSNL1, TMEM218, ARSK, GIN1, DHRS9, KDM5D, RNF170, KLK12, CCPG1, SLC16A12, KCTD11, CLEC12A, FRA10AC1, OSBPL1A, SLC2A14, YAF2, IL24, KCNA3, DSN1, IFIH1, MTMR2, VEZF1, C7, ACADSB, IKZF3, MANSC1, RCCD1, ARL14EP, CSRP2, SPCS1, FBP1, TLCD2, ACTN1, SEC14L6, SLC25A18, SLC25A26, SLCO2A1, QRSL1, LRRC34, PLIN2, ACAT2, ANKS1B, STON1-GTF2A1L, IZUMO2, MMRN2, LTF, PM20D1, KATNAL1, ATP12A, CLNK, TMEM200C, RPF2, PDCD2L, CUX2, ALKBH8, MAPK8IP2, SYPL2, TMPRSS4, LCK, SDCCAG8, DEFB103A, MAT1A, UBD, PIK3R5, ARPIN-AP3S2, ACAA1, MRPL1, FCN2, TCFL5, GIMAP6, MANEAL, FADS3, HSD3B1, NTN1, HILPDA, RBMS1, SYCE3, CHI3L1, RASL11A, SEPTIN7, REN, RPS6KC1, SRXN1, ZBED3, LIPT2, LRRC59, PNPLA5, EYA4, APMAP, RIOK2, SLC35A2, DCANP1, JPH2, CYP4F8, PDE6A, ACLY, TRHDE, ADGRD2, DGKG, MUC1, FETUB, FAM110D, ATG4A, PPARG, IGIP, TTC1, CPA2, KCNMB3, PSPH, BMP7, GPR155, TRAPPC6B, ART5, APOB, ARSF, POLR1F, ZCCHC3, DHRS2, AKR1B10, TNFAIP8, C17orf75, FAM86B2, FDFT1, MAP3K20, DAW1, PRICKLE2, TRIM14, CUL1, PRL, WSCD1, SLC18A2, SUSD4, TIFAB, GYPE, SLC50A1, HPGD, SNRK, NFX1, CLNS1A, ZC3H4, CBX2, CFAP91, TTLL4, CALN1, GLDC, ALAS1, TUSC1, ZDHHC19, SLC4A9, SLC25A48, PPP2R3A, SLC25A33, THRB, HNMT, ATP1A2, PRKN, DNAAF11, MTMR10, HSD17B2, SLC44A1, DMBX1, KLHL12, CHRNA1, SLC30A10, MET, SLU7, THNSL1, EIF2AK4, AWAT2, CLPSL2, SCFD1, CNDP1, TCF4, FCHSD1, SNAPC1, AK7, TRAPPC4, TRPM8, LARP4B, GATA6, CALM1, BBC3, PSME3IP1, FN3KRP, PDLIM5, RAD18, FADS1, H2BC12L, CUL4B, MRAP, VIRMA, LRRC37A, TRMT44, AGPAT3, RARS2, TGM1, TMEM171, PNO1, BTD, TTLL5, MED13, ASB2, UBXN7, RECQL, AADACL3, PITX1, ASAH2B, TSHZ2, POLH, MYOZ1, LYRM1, HGD, LCE5A, VEZT, KRT79, WDR70, UPB1, PDGFRB, FBXL17, PYROXD1, CCL19, IKZF1, SAA2-SAA4, EPS15, SLC5A6, S100A8, DTWD1, FA2H, PPARGC1B, NPIPB9, PDXP, LRG1, WNT9B, FGR, FITM2, RAP2B, KLRB1, ID1, ATP5F1B, ELF2, TMA16, ACOT1, SELP, FAR1, FOXD3, HMGN2, SLC44A3, NETO1, RGS9BP, PLIN5, SREK1IP1, AKIRIN2, RIOK3, ANKRD65, MYT1, PCTP, SLC2A13, FXR1, CNKSR3, MAPT, PIGV, RTL8B, TEP1, IFT81, TAPBPL, THRSP, AKR7A3, PRXL2C, GYG1, TMEM268, POU2F1, CSNK1G3, SV2B, IL12A, HPDL, KANK2, PCDHB6, TMEM252, TXNDC5, HKDC1, DENR, CISH, IFRD2, WDR75, MEIOB, HSD3B2, GPD1, RIOX1, PPFIA4, PTGR2, NR2C1, CNOT10, LRRC55, NCOA1, ZNF564, PCP4L1, SRSF12, HOXD1, SLC41A2, ZBTB12, CA3, TMIGD2, UTP3, ZNF451, ZBTB24, RNF183, PDZK1, CLEC2B, FRZB, RBM48, STAG2, STS, SCAND3, NADK, S100A9, ACTR8, TMEM236, PDLIM4, LRATD1, TNFRSF10D, TLNRD1, FOXE1, PPIG, DOC2B, AGTPBP1, TMEM192, GNG11, TSPAN31, TRAF3, CEMIP, DDIAS, MPV17L2, PADI1, GMPR2, PLCE1, PSG5, RBMX2, FASLG, CHIC1, AGPAT1, EML5, MB21D2, KDELR2, KYNU, SLC22A31, DGAT2L6, TPPP3, ANKFN1, DIS3, DNAAF8, ABI2, STOX2, FRS3, TPP1, INTS10, TPP2, KCNMB2, ENTR1, TSPAN18, ALDH1B1, DNAH17, CAPN3, CDH3, P4HA3, TNFRSF10B, TAP2, PCK2, C11orf21, SAA1, WNT2, CAB39L, CLSTN3, MYMX, ADTRP, FKBP14, TRIL, FAM204A, BCL6, MOCOS, ZNF14, ADGRV1, EGFLAM, TMEM97, ACO1, SGK2, FAXDC2, ACOT4, KPNB1, TUG1, PUM1, ACSBG1, KMT5B, KLF6, AIMP2, C5orf15, TTC7B, ZNF487, NIM1K, IFT88, B3GLCT, IL18, LNX1, SLC2A9, ZNF141, PXMP2, TLE1, ZNF816, THUMPD3, SULT4A1, PHF20, CBLN1, STAU2, TLR3, MYBPH, LEF1, ZNF146, HAO2, PPP2R2A, DAAM1, HEY1, KLHL8, TMEM204, NAB2, TAOK3, PNMA8A, POLR3F, MOGAT2, CASP14, TCTN3, REP15, TASOR, FAM216A, RTN1, FBP2, PIPOX, AIFM1, AWAT1, AKNAD1, SPOP, CASQ2, MLLT3, AIMP1, TUT7, NRROS, PGM1, PGM5, UBIAD1, RINL, ZBED8L, NGLY1, DTX4, SPOCK2, GLS2, ACOX2, TEDC2, RNF223, DUSP28, SUGT1, CSMD1, CDK19, PLCG2, LDHD, ITGA7, NPIPB7, BORCS7, CYP1A2, RHBDD1, JAZF1, SRRM5, MAMLD1, ABCA1, SEC14L3, WBP4, FEZ1, SASH1, C5orf46, SSTR2, CNDP2, RGS7BP, COG2
Column: data_sheet_1.XLSX-Significant_DEGs_SGR_vs_SGP-Table_S1_Significantly_differentially_expressed_genes_between_SGR_and_SGP_skin_samples_revealed_by_RNASeq
Caption: Click here for additional data file

Genes (713): GK3, EML6, IL12A, PDK4, KATNAL1, TSPAN31, CNDP2, SNAPC1, SLC12A8, HILPDA, SRSF12, BTD, FAM216A, ACOT1, ACTN1, ZNF564, GIMAP6, TMEM200C, ATRX, FEZ1, SLCO2A1, PNO1, BRCC3, AIMP1, METTL25, RCCD1, AP3S2, TRMT44, CDKL1, DUSP28, VEZF1, FCMR, PPARGC1B, ABCB11, SLC16A12, HEY1, TSPAN7, RBMX2, RNF170, RAD18, CAPN13, RPF2, MOGAT2, GLT1D1, RGS9BP, MYOZ1, CLEC2B, CSDE1, FETUB, KBTBD6, MAGI1, BCL6, IFT88, PIGV, TRIL, TCFL5, GABRA4, SAA2-SAA4, SUSD4, CDKN2B, CDC6, ELF2, TUSC1, VEZT, IL18, ZNF773, TRAF3, CASP14, ZNF487, SRSF8, RBM48, RNF223, ATP12A, ALKBH8, NFX1, CAB39L, IKZF1, ABCC1, SAA2, KCNMB2, TNFAIP8, PKDCC, FAM86B2, MGAM, TMT1B, C1QBP, FADS3, LYRM1, CLSTN3, SLC25A48, CSRP2, TLR3, BORCS7, ATP1A2, BLOC1S5, NMNAT1, CTPS1, SCAND3, CBLN1, THNSL1, SSTR2, CYP4F8, SLC44A3, NPIPB9, CUL1, LRG1, SEMA5B, MANEAL, RIOK2, KLF15, FAM204A, PADI1, SLC41A2, TIFAB, MYBPH, CHI3L1, HPGD, TF, FXR1, APMAP, ELOVL3, LZTS1, BMP3, FAXDC2, GYPE, CALN1, ZNF141, KIF5C, TMPRSS4, PPP2R2A, PYROXD1, ACSS2, ACLY, SAA1, THRB, TTC1, CLEC12A, CFAP20DC, CYP1A2, SNRK, METTL15, NCOA1, ANKS1A, RNF183, FBP2, SLC2A9, GAL, CD48, NUP210, PDCD6, GCNA, SPOP, IFT81, DZIP3, PBLD, SLC25A3, SV2B, MB21D2, KLF6, PSG5, TUT7, WDR75, CUL4B, KANK2, MRAP, ACAA1, TMEM192, FASLG, P4HA3, HNMT, KPNB1, TAP2, FA2H, NHSL2, ART5, HSD3B2, CDH3, HKDC1, DOC2B, STS, POU2F1, SFTPB, OMA1, ABCA1, ADGRD2, IL10RA, YAF2, CPA2, UBXN7, TAS1R3, MYT1, SELP, C17orf75, PPP2R3A, TMEM97, PITX1, IFIH1, PDLIM5, SEC14L3, CLCA4, FOXE1, RGS7BP, SLC8A2, C7, POLH, CLNS1A, KCTD11, REN, H2BC12L, AWAT1, TRAPPC6B, SASH1, FAR1, ALDH1B1, SNCAIP, SCN4B, KLK12, POLR3F, DYNC1I2, MAMLD1, ZNF14, ZNF451, ADGRV1, IKZF3, ACSBG1, DNASE1L3, PCK2, APOB, ATP1A4, PIM2, TSPAN18, MEIOB, HPDL, CAPZA3, PAX3, JAZF1, ABHD10, SGO1, MAFA, IZUMO2, AGPAT1, TGM1, SEPTIN7, SLC41A1, MAG, CSNK1G3, MRPL1, C11orf21, NTN1, MED13, AKR1B10, BBC3, SGK2, MAP3K20, LIPT2, AKNAD1, AK7, AIMP2, MAPK8IP2, PDXP, MYBPC2, TMEM252, RIOX1, CASQ2, ACO1, MAT1A, TCTN3, DEFB103A, RARS2, CRAT, CD5, AKR7A3, ALAS1, ASAH2B, TCF4, PRICKLE2, FOXF2, POLR1F, UBE3A, NDUFAF7, TEP1, KIAA1328, PDCD2L, CCDC51, PM20D1, SRRM5, FITM2, PXMP2, SLC2A14, ZNF254, ANKRD65, FRZB, NADK, SUOX, TNFRSF10B, BAALC, UHRF1, CCDC43, RASL11A, PDGFRB, INTS10, REP15, FCHSD1, DDX52, PCTP, DNAAF8, IVD, CEP72, EIF2AK4, EGFLAM, PGK1, EXOC1, PPM1L, MTMR10, MTRF1L, LRRC55, ANKS1B, MET, PDZK1, SOAT1, PFN2, AGTPBP1, TLCD2, DHRS2, USP50, PCDHB6, ACACA, UNC13A, VN1R1, ZDHHC19, TTC7B, DYNLT3, GIN1, UTP3, PEX11A, CCR8, LDHD, CFAP91, GMPR2, HAO2, ZFPM2, HACD4, S100A8, KCNA3, TMEM204, SDCCAG8, DOCK5, TLE1, ICOS, ALOX15B, NR2C1, CNDP1, FRA10AC1, APOC1, ACAT2, CLNK, TMEM218, UBIAD1, IGIP, NEUROD2, HMGN2, HSD17B2, STAU2, LRRTM2, GABRB3, GPR155, MLLT3, PITX2, ASB2, RUMY2, SLC25A18, ZNF816, CISH, SLC5A6, TASOR, NRROS, PLIN5, RAP2B, CHIC1, KPNA5, TRHDE, INSIG1, HCRTR2, SMAP1, ZNF853, ZNF117, ZBED8L, EEIG2, NOP16, PSME3IP1, TAOK3, VSNL1, CHI3L2, FAM110B, DGKG, NPIPB7, DYNC1LI1, PGM1, STAG2, EN2, SPOCK2, ARL14EP, KLRB1, CDK19, STOX2, NDUFA5, FBXL17, B3GLCT, SYNPR, MEOX1, FKBP14, STON1-GTF2A1L, AMPH, NAB2, PDLIM4, ARSK, WBP4, TRIM17, RPS6KC1, N4BP2L2, PLIN2, WFIKKN1, DIS3, AIFM1, RHBDD1, LRATD1, AKIRIN2, EDNRB, PGM5, SLC25A26, SYCE3, ENTR1, DENR, CIMAP1C, ID1, ZNF146, PIPOX, WNT9B, SH2D4A, NETO1, FAM187A, TRPM8, PCDHB16, SLC30A10, CNGA1, LEF1, SEC14L4, AADACL3, PCDHAC2, ADAMTS15, VIRMA, HOXD10, THRSP, DAW1, ATP5F1B, FOXD3, HGD, FAM13A, ODC1, SEC14L6, SNW1, SLU7, MANSC1, RABL3, RUFY4, BMP7, ANO3, PLCE1, PSPH, TNFRSF10D, NUF2, RIOK3, TRIM33, TLNRD1, NF1, FN3KRP, CRK, WSCD1, TTC17, SLC44A1, KLHL12, ZNF69, TAPBPL, ZBTB24, RTL8B, FAM110D, FDFT1, LRRC59, SYPL2, CENPH, DNAH17, PKLR, CCL19, TUG1, MAPT, TPPP3, S100A9, CIDEA, ATG4A, ACTR8, FGR, MPV17L2, PALMD, DAAM1, EML5, ACSL5, PPFIA4, SULT4A1, ACADSB, CCPG1, GLS2, COG2, GJA3, HIVEP2, UBD, TMEM171, EPS15, ARNT2, SPCS1, FAM181B, SNAP91, TPP1, HSBP1L1, FASN, PNMA8A, JPH2, CBX3, SLC25A33, PCP4L1, ACOT4, CAPN3, LCE5A, CUX2, TNFRSF13C, MTMR2, FADS1, SLC35A2, UPB1, CLEC4M, ALDH1L1, TSHZ2, PPARG, ACTN2, AWAT2, GPD1, PIK3R5, UMODL1, HCN3, PLCG2, PUM1, TTF1, GLMN, CUL5, ULK4, IFRD2, STRBP, KMT5B, SLC18A2, FBXO33, TMIGD2, FAM217B, GTF2I, DHRS9, PTGR2, TMA16, WNT2, RECQL, GCNT1, IFITM1, NIM1K, ABI2, PRL, ARSF, SLC50A1, PRCP, NGLY1, CCL2, FOXP2, IL24, EYA4, LNX1, CFAP61, SPINK1, LAIR2, SCFD1, CCL3, ANKFN1, LARP4B, ZBED5, TXNDC5, MRAP2, KLRC4-KLRK1, CCNE2, SEPTIN3, GYG1, THAP12, SREK1IP1, FBP1, FAM227B, CFHR3, ZNF717, CALM1, LTF, SLCO2B1, ACY1, DDIAS, STON1, CNKSR3, TPP2, TMEM268, PDCD4, MUC1, TMEM236, KDELR2, RNF212, ADTRP, METAP2, TEDC2, VPS8, GLDC, CNOT2, AMBP, RBMS1, SLC22A31, PDE6A, RTN1, MOCOS, DCANP1, SRXN1, CNOT10, ZBED3, CTHRC1, FADS2, CLPSL2, LCK, NCOR2, FCGR3B, LRRC34, CA3, DNAAF11, THUMPD3, GATA6, CSF1, ITGA7, PRXL2C, C5orf15, TRIM14, ARTN, DMBX1, ZC3H4, CEMIP, CHPT1, SLC2A13, PADI4, SLC4A9, DGAT2L6, HOXD1, PRRG4, OSBPL1A, KLHL8, FBXO11, KRT79, ZC3H7A, AGPAT3, ACTA1, PPIG, MAS1L, RINL, C5orf46, GNG11, TRIT1, KDM5D, PNLDC1, NALCN, CLEC10A, CDCA2, PRKN, WDR70, NAGS, TMEM181, TTLL5, MMRN2, KCNMB3, KYNU, ARPIN-AP3S2, PHF20, ABRAXAS2, CSMD1, TTLL4, FRS3, ACOX2, QRSL1, WDR7, MYH15, LRRC37A, RCL1, SUGT1, DTX4, PDHA2, DSN1, PNPLA5, CHRNA1, MPP3, MPV17, DTWD1, ZBTB12, MOGAT1, DLG1, TRAPPC4, CBX2, FCN2, HSD3B1, MTPAP
Column: data_sheet_1.XLSX-Significant_DEGs_SGR_vs_SGP-Unnamed_4
Caption: Click here for additional data file

Paper: PMC5844973
